Paper: PMC9420634
Source: Rummagene, which extracts columns of genes from supplementary tables. Genes are given as human symbols even where the study used another organism, and not in the table's order.

Column: JEPH2022-5871669.nxml--Unnamed_0
Caption: based on the correlation between each subscale and the total scale, as shown in **Table 6**  Correlation statistics of social media attention to charity mental health scaleF1F2F3F4F5F6F7F8F9F10
Genes (8): F3 ATP5PF F2 F9 F8 F7 F10 F5
